Paper: PMC2936922
Gene lists read by software from the paper's tables and supplementary files (Rummagene). Names were converted to human gene symbols, whatever the organism studied; row order is not kept.

Column: v1.xml-Table_2-Unnamed_0
Genes (22): ATF3 CAMP CCL20 CCL3 CCL3L1 CCL3L3 CD83 CXCL2 CXCL8 DEFA1 FOSB HBEGF IL1A IL1RN IL6 NR4A1 NR4A2 NR4A3 OLR1 OSM RGS1 SOCS3
